Source: Rummagene, which extracts columns of genes from supplementary tables. Genes are given as human symbols even where the study used another organism, and not in the table's order.

Genes (1250): BID, CSTB, EIF2S1, LHPP, PHAX, ERO1A, OCIAD2, ISY1, FADD, HNRNPL, WBP11, SRSF1, DNAJB1, SUCLG1, SNX1, GTPBP1, MARCKSL1, MRPS14, HNRNPUL1, TRADD, RHOG, SRSF7, RCAN3, ARHGDIA, SIN3A, RPL3, DPY30, HNRNPR, BIN2, SF3B3, THOC2, RPS14, EEF1D, ARL6IP5, EIF3F, EIF1, GATD3, MRPS30, ADAR, STK17B, PLEC, PARP4, PFN1, XAB2, HSP90B1, ENSA, AAMP, IRF2BP2, STK4, HSPA8, LRCH4, PSMC2, FLOT2, GNB2, RANBP2, UBA6, RPS18, POLR2A, DNPEP, GIMAP1, GDI1, MYH9, EIF3A, SATB1, PARVG, ERH, ITGAL, ARAF, BUB3, EIF3I, BAZ1B, HDHD2, SKAP1, HYDIN, CD44, KPNA3, CAP1, NDUFV2, HMGN4, TOP1, PIK3R1, IMPDH2, CNN2, PRPF40A, ARHGAP30, LSM8, NUTF2, UBE2D2, PUF60, NUP50, ISG20, CUL3, ALDOA, SNX27, ARF4, RPL7, SAR1A, DCP1A, TPR, PAICS, LSP1, RPL23A, SP3, CD59, FERMT3, SCP2, DCTN2, SND1, EIF4A2, FGD3, COTL1, SEC31A, SMARCE1, H1-3, EIF5, TPP2, LCK, GATAD2A, USP5, ABLIM1, RNF213, RPS27A, PHB1, MCM3, CFL1, SUGT1, COX5A, MPI, RPS11, ARHGAP25, B2M, CRYZ, TPI1, RCSD1, HLA-C, FIP1L1, SRSF5, CALR, UBE2I, PARK7, PYGB, OAT, SERBP1, ABR, GSTO1, NUMA1, APBB1IP, EDF1, TRA2B, TCP1, PRRC1, AK5, MACROH2A1, RPSA, SP100, RAB14, NDUFV1, PTGES3, FYB1, RPL22, IFI16, FLNA, DOCK11, HIP1R, SF3A3, TOR1AIP1, LSM6, BOLA2, CRLF3, CNBP, PSPC1, GDI2, SRSF9, POLR2B, PPP1R12A, ARHGAP45, EIF4G2, CD81, WDR82, CDC42, EIF3G, HECA, PPIA, BRIX1, C1QBP, IK, PCBP1, RAP1B, UBQLN1, TUFM, NFATC2, GNAS, GLUD1, RPS3, COPB1, SNRNP200, NASP, SPTBN1, PSME2, RPL11, CDKN1B, RPL7A, TAPBP, AP1M1, VEZF1, ACADVL, RPL35, SAMHD1, NMT1, H2AZ1, RBMX, P4HB, JAK1, HDAC1, SEC22B, PGLS, PPIB, SUN2, SRP72, CHAMP1, DCK, GMIP, CYTIP, STRAP, UQCRC2, HSPD1, RTCB, TRIM28, DDX27, PPP3R1, NOLC1, CPSF6, PTPRC, UFM1, VDAC1, PTMA, CBX3, PPP1CB, ARPC2, MYL12A, WARS1, RPS2, PCNP, RUNX1, AP2B1, ATP5F1B, SH3BGRL, ATM, GSTK1, DDB1, WDR36, EIF6, OGT, VPS29, NPC2, UNC13D, SPCS2, TKT, CCT7, ACIN1, TMED10, STK26, NPEPPS, DARS1, RAB10, GSTM3, ZC3H11A, SNRPD2, ARPC5L, FARSA, ARHGDIB, CD4, SSRP1, NAPA, MAT2B, HNRNPA0, GSPT1, COPS5, HNRNPF, ATXN7L3B, CCT3, NDUFA6, PSMD11, PSMD5, ERP29, HSPE1, RBM42, GART, DDX18, TSN, RAB11A, RBM22, TOP2B, SRM, PFDN2, GATAD2B, DIMT1, EXOC2, CSE1L, LARP1, RPL5, CAPZB, DDX50, MDH1, AKR7A2, PFKL, CS, ACTN4, WIPF1, CSDE1, EMD, RPL15, DHX8, RIPOR2, GMFG, VAMP2, DDOST, NUDC, OTUB1, RBBP4, OGDH, LBR, RPL27A, TMPO, DAZAP1, BCCIP, PRKRA, STAT1, TBC1D15, HNRNPA3, RALY, PSME3, TRAT1, TMOD3, PYCR2, PA2G4, GTF2I, RPS6, H4C1, STK38, VAV1, EIF3L, CHMP7, DNMT1, AGFG1, SUMO2, CACYBP, NUDCD2, RHOA, HSPA5, ARL8B, RPL34, RACK1, IL16, NUP210, RPL31, CRKL, DSTN, SDHA, GNG2, RPL14, TMSB4X, LRRC59, AK2, RPS8, DPM1, TRIM33, FLII, CD5, PSMC5, SF3A1, ADD1, DYNC1H1, LARS1, KHSRP, RPL9, ILF3, SNX6, AKAP13, USP14, COQ8A, EIF4A1, YWHAB, RANBP1, OSTF1, LIPA, DLD, ACO2, CAST, PRPF6, CAB39, EIF3M, CXCR4, U2AF2, RBM3, RGS10, SLC25A6, ANXA6, SRP14, DDX6, ACADSB, THYN1, G6PD, SART3, DOCK10, KPNA4, GTPBP4, EHD4, EIF3D, RPS28, RAB7A, YY1, PTBP3, FBL, NFKB1, NUCKS1, ITGB2, CPNE1, NHERF1, TNPO1, HMGB2, CNPY3, DIAPH1, CNOT1, SFPQ, ARRB2, PSMA1, RBBP7, TGFBR2, RPS15A, RPL4, DDX39A, COX6B1, ELAC2, BRD4, PPP2CA, IMMT, CD7, RBM12, VAT1, NONO, RANGAP1, TXNL1, GIMAP8, SH3KBP1, PTBP1, S100A11, RNASET2, PES1, SERPINB1, EIF5B, DDX24, HARS1, HNRNPA1, MOB1A, CAPRIN1, PRPF38A, RSL1D1, PSMD13, LSM14A, EHD1, UGP2, HNRNPH3, SEC24C, IKZF1, HTATSF1, CHMP1B, HSPH1, BZW1, DDX23, COPA, H2AC18, CGGBP1, EVL, SUPT6H, PSMB2, ARHGAP1, GIT1, GAPDH, UBA2, TUBB4B, RASGRP2, ESD, CDV3, RPL7L1, ITGA4, YWHAZ, RPS6KA3, PDHB, FAU, DDRGK1, S100A4, NDUFS1, NELFA, CAND1, SRRM2, RPS17, LRRC47, CD3D, SUPT16H, SF3B1, TIMM13, HSPBP1, CCAR2, HSPA9, ALDH18A1, LCP2, TUBA4A, LCP1, PSMD3, SYNE1, PSMC4, DNAJA2, SELPLG, RPL18, TUBA1B, EEF1G, SNRPC, TES, GORASP2, VAMP8, PSMD7, SUMO1, HP1BP3, MAPRE1, RGS14, ACTL6A, AP2A1, MYO1G, GRAP2, PTPN6, MX2, AHNAK, CCT5, UBLCP1, USP9X, CCDC12, RALA, CYTH1, HADH, SGTB, VIM, ACTN1, CDC42SE2, RAB2A, MT1X, STIP1, TCF7, HNRNPD, SYNE2, ALDOC, FAM50A, ETF1, DHX15, SKP1, CUTA, NAP1L4, CBR3, TPD52L2, GPSM3, GNA13, DDX21, VAPA, IST1, GOLPH3, SASH3, UFL1, SNX3, ACADM, LMNB1, FKBP2, VPS4B, RBM5, TPM3, HCLS1, RPN2, TALDO1, RPS13, SHOC2, IRF2, COX6A1, CNOT7, PCBP2, CPT1A, EIF4B, RPL37A, PPP1CA, MSI2, RTTN, EZR, CLIC1, HNRNPH1, HINT1, DDX39B, GLRX, PLCG1, RCC2, TUBB8, TBCB, PSMA2, PABPN1, IL7R, NDRG1, FUBP3, SMARCA2, SNU13, SEC16A, OSBPL8, HCFC1, NHERF2, RPL38, NEK9, NDUFA12, SNRNP40, MTDH, SF3B2, PDIA4, EEF1B2, DDX19A, TLE5, KARS1, CELF2, FLNB, G3BP2, PIK3CD, PDAP1, TMEM41B, STK24, IQGAP1, RNH1, NOP58, RPS7, ATP5F1A, SRP68, NOP56, SH2D1A, MORC3, HLA-A, GABPA, PML, HLA-E, THRAP3, MVP, ZC3HAV1, GSPT2, RPL30, BMS1, GANAB, MATR3, STAT3, COPE, TLN1, TXNDC9, PDCD6, PACS1, STMN1, PBDC1, DYNLRB1, ETFA, SNRPD3, ANXA7, OXSR1, RPRD1B, TPT1, RASA3, APBB1, PHB2, TTC1, CCT4, PRDX2, LDHA, ACTR2, UBR4, GRHPR, NDUFA5, SSB, MAPK1, MTPN, GSTM2, DLST, CBX5, GNL3, UBXN1, PAFAH1B2, PSIP1, CUL1, SAP18, ANKHD1, NAA50, PEBP1, PBXIP1, YWHAQ, RHEB, LDHB, TAF15, AIP, IPO7, AARS1, TCEA1, SSU72, TXNDC12, PRKCH, ESYT1, SCAMP2, IMP3, MDH2, HSP90AB1, SEC61B, UMPS, MAGED2, RPL19, PITPNB, RSU1, CYB5R3, SNX9, LUC7L2, GMPS, ESYT2, ITGB7, ZYX, TAGLN2, STK10, BIN1, RPS5, SCFD1, RPN1, PRPF8, UBTF, KCNAB2, DCAF7, MAPRE2, TSPAN14, PSAP, HUWE1, SUCLG2, STAT5B, ABHD14B, MAP4, HNRNPAB, ACAP1, ETFB, APEX1, ATP5F1C, DOCK8, CTSD, ADH5, CAT, GLOD4, NPM1, HLA-B, RPL28, RPL13, OGFR, ACLY, RAD21, IQGAP2, CCT2, EIF4G1, MYL6, RPS27, BRD2, RPL26, NDUFA13, RPL36, PDCD4, ANXA5, RNF114, FIS1, RPL10A, HNRNPC, RING1, SBDS, CHMP4B, PSMC6, PSME1, SMU1, HADHB, C3, GIT2, TRIM22, PUM1, HSPA4, DDX1, NAP1L1, HEXB, GBP4, AASDHPPT, UBQLN2, HPCAL1, CTBP1, RPL21, ATIC, COX4I1, GLG1, ARPC5, FUBP1, CDK12, HNRNPU, PRPF19, ACAT1, CD247, NDUFA8, LRPPRC, RIPK1, RNF2, PPM1B, PRDX5, RPS3A, SCAMP3, SMC1A, EIF3K, GLTP, DNM2, EFHD2, PDCD5, ELOB, RPLP0, SORL1, ATXN10, SPTAN1, CKAP5, UPF2, TNFAIP8, SYF2, CD37, EWSR1, DEF6, PCNA, ABCF1, KRAS, SMC3, TWF2, RPLP1, PKM, ARHGEF18, RPL29, SFXN1, CAPZA2, SPART, RPL32, NACA, YWHAG, SMAP2, ACTR3, NDUFA10, NUCB1, TERF2IP, CHD4, SMARCA5, DDX47, CHRAC1, CTNNBL1, FOXO1, SSBP1, KHDC4, PRKDC, SRI, EIF1AX, LPXN, PPP6C, NUDT21, GLS, PCMT1, PRKAR1A, VPS13C, USP47, GCN1, XRCC6, CTSB, ARHGEF6, INPP5D, DNAJA1, ATP6V1E1, PRKCSH, RIN3, PKN1, CAPN1, SAFB, ZNF512, SRP9, PSMA4, EIF3E, H1-10, DDX46, EFTUD2, ATP6V1G1, WDR1, ENY2, APRT, AHSA1, MIF, THAP11, YTHDC1, LEF1, TAP1, MT-CO2, KPNA6, RELA, RPL35A, FMNL1, CRIP1, RBM25, GIMAP4, PSMA6, ERAP1, GIMAP7, SH3BGRL3, RBM39, RPL24, ELAVL1, PTPN1, PDCD6IP, PSMB9, BAG3, KIF2A, SNRPD1, POLR2H, TXNRD1, BANF1, GLO1, RPL27, RAN, DNAJC8, STRN, TXN, CZIB, LRRFIP1, RPA2, RPL12, SARAF, ICAM2, ATP1A1, YARS1, PPM1G, EIF4A3, SDCBP, FNBP1, RPLP2, HDGF, SEMA4D, PRDX6, PNP, RECQL, PXN, EPRS1, SUB1, PDIA6, GRPEL1, CARHSP1, PIP4K2A, THEMIS, NARS1, BCAS2, ANKRD44, MAP7D1, PSMD4, KHDRBS1, ELMO1, BCL11B, ARHGAP15, MAT2A, RUVBL1, PRPSAP1, TMBIM6, GNAI3, BTF3, GBP2, NDUFS3, TPP1, HSP90AA1, SMCHD1, PRMT1, AKR1A1, PSMA7, ADSS2, ILF2, TUBA1C, G3BP1, EEF2, ANXA11, MAP4K1, RAB1A, TMSB10, MTA2, SELL, QRICH1, ACTC1, DDX3X, RPL6, LRCH3, ARHGEF1, LYPLA2, NAT10, PPP1R8, NSFL1C, SMAD2, IPO5, RPS23, KDM2A, POLDIP3, FKBP4, NSUN2, ZAP70, COPG1, HNRNPDL, PRKCA, GLYR1, COXFA4, GPX4, PPP1R7, ALDH9A1, DNTTIP2, THUMPD1, CD27, GNAI2, PAG1, HNRNPH2, RPS20, YTHDF2, SLC25A3, MSN, FOXP1, NECAP2, PABPC1, CYRIB, CANX, DGKA, MORF4L1, SUPT5H, SART1, HSD17B10, HNRNPA2B1, EIF3B, SMARCC2, EIF3H, MAGOHB, LIMD2, PGAM1, ISCU, KLC1, PEPD, NOSIP, SF3A2, DHX9, CTR9, SRSF11, U2AF1, PTPRCAP, ILK, SYNCRIP, ENO1, DDX42, FYTTD1, ARFGEF1, VCP, SNRPB2, RPS25, ALAD, FAM107B, ABCE1, GPI, ABHD10, CPSF2, CRNKL1, EIF4H, WBP2, ATP1B3, ANXA1, RAVER1, RPS15, KTN1, PPP4R2, DNPH1, CYFIP2, PSMA3, CD6, DOCK2, PSMA5, AP1B1, VASP, DDX60, PPP2R1A, GRAP, UBE2G1, FLOT1, TRMT112, CD3E, ARF6, CNDP2, TRAF3IP3, TUBB, ARCN1, PDS5A, TMX1, RAB8B, PPT1, CYLD, PRKACB, PAK2, CAMK4, AIFM1, PSMD2, CCT8, GRB2, STIM1, PPA1, CLTC, RPS4X, UBE2L3, SOD1, SF1, PGD, RBM14, HNRNPM, CPNE3, UPF1, RAC2, SF3B6, STAT6, CCT6A, ITGB1, SRSF6, DCTPP1, RPL18A, PRPS1, PRDX1, BCLAF1, VDAC3, GNB1, FTO, UBA1, SPATA13, GRK6, CUL4B, ECH1, ACTR1A, CTCF, RCN2, SQSTM1, STXBP3, VPS35, RASAL3, PSMC1, SON, RPS9, PARP1, CPSF7, ETS1, OPA1, NUCLEOLIN, GRK2, TBC1D10C, NCBP2, CAPNS1, CLINT1, CIRBP, ADRM1, CYCS, ATL3, RAB8A, RAB5C, LNPEP, YWHAE, HK1, API5, CDC40, USP7, ARPC3, METAP2, PSMF1, STAG2, GSTP1, DBNL, RPL23, FKBP8, TBL1XR1, RPL36AL, PAFAH1B1, TRAPPC4, PGK1, ANP32A, TOMM70, CAPZA1, TIPE2, YBX1, LMAN2, CSK, RGCC, PSMB3, QDPR, TECR, LTA4H, RPL8, CDC37, EDC4, HLA-F, ATP5PO, EIF2S2, ANP32B, ACTB, CDC5L, SH3BP1, SRSF3, EPB41, SERPINB9, LBH, CBFB, IARS2, RBM4, ADAM10, PDIA3, HMOX2, CREB1, NUB1, CBR1, PRDX3, RPS12, AAK1, ANP32E, AKR1B1, HLA-G, SLFN5, HNRNPK, CORO1A, MAP2K1, WAS, TARDBP, RPA1, XRCC5, CD47, RPS19, TRIP12, MBNL1, CD3G, LAMTOR1, IDH2, DDX5, NDUFS6, DEK, TMA7, MYH14, EIF4E, PNN, FYN, OAS2, NRBP1, S100A6, ADD3, CD2, ATP6V1B2
Column: EMS117975-supplement-Supplemental_Tables.xlsx-Suppl_Table_1_Renewal_24h-Gen_Name
Caption: 1,313, which is 19% of all protein species in naïve T cells (Fig. 1c, **Supplementary Table 1**)

Genes (240): ARIH1, FOSB, ECHS1, RPS19, BCAS2, SLC2A3, NOP10, RPL4, RPL23A, DDX39A, SYVN1, EEF1A1, PNN, ELOVL5, RPL12, JUN, G3BP2, RBM12, RPL14, DCTN6, RPS12, SFPQ, RPLP0, PIM1, BAZ2A, RPS7, CCDC124, NACA, NOP14, DNAJB11, TRIR, UBE2K, GRSF1, RPL27A, RPL18, FBL, RPL24, EIF2S3, FTH1, C12orf57, BTF3, YBX1, SINHCAF, RBMX, HNRNPA1, RPS27, RPL11, SAMHD1, DDX3Y, EIF2B4, NAP1L1, DBI, EIF3D, TPM4, RPS11, LIN7C, EIF3L, AIMP1, ORMDL1, ICOS, RPS24, RPS25, FUS, EIF3E, EEF1D, RPL7A, SVIP, RPL36, RPS13, POLR1D, RPL5, ETF1, EGR1, EEF1B2, RPS26, RPL32, RBM3, SRSF2, PRKAG2, ASNS, SF3B5, MRFAP1, DAZAP1, RPL13, EIF4B, RPL35, THOC1, NUFIP2, PHF5A, CDK17, NR4A2, JUNB, DDX6, RPL37A, RPL13A, EIF3K, CD40LG, RPS6, GRPEL1, ALYREF, IL7R, ATXN2L, CD48, CD69, NIP7, JUND, RBM7, PABPC1, RPL31, RPS15A, CELF1, LCP2, LTV1, RPS3, RBM25, TOP1, CELF2, LIME1, SENP7, NPM1, INTS11, RPLP2, RPS9, PPP1R2, ZNFX1, PRELID3B, EIF1, IDI1, HEXIM1, PNKP, CD2AP, RPL29, EIF3H, EIF3A, PPA1, RPS23, DNAJA1, DDX3X, EEF2, CLINT1, SRRM2, DNTTIP2, RBM39, ZFP36L1, MAP1LC3B, CCDC59, RPL26, TCP1, TRA2B, POLR2K, USP14, CDC42SE1, NFATC1, RACK1, DDX5, SRSF6, RPS16, PSMC2, WDR74, ANKRD44, RPL10A, PIK3CD, RPL28, EVI2A, RSL24D1, TSPYL1, RPL22, RPL27, BCLAF1, PABPC4, RPS20, EIF3F, RPL10, RPL7, RPL35A, MBD3, PSMB2, MED24, RPS3A, SNRPD2, RPL21, TPT1, RPL38, THAP12, DDX21, RPL17, RPL3, RPS4X, RPL39, BZW1, TESPA1, CSDE1, CCDC25, FOS, POMP, RPS14, RPS21, EEF1G, MAT2A, RPS10, ZNF24, UFD1, RPS4Y1, SMARCA2, RPLP1, RPL18A, PRPF3, IRF1, HNRNPH1, RPL6, PSMB7, RPS28, DECR1, RPL19, STAT4, TRMT10C, NR4A1, RAMAC, TRAF1, SRSF7, CREB1, RPSA, RPL8, EIF3M, KDM6B, RPS2, RPL23, ATP1A1, SBDS, RPL34, ZNF655, SRRM1, PPIF, UBE2L6, RPL30, SLC3A2, PRCC, ETFA, RPL9, WDR26
Column: EMS117975-supplement-Supplemental_Tables.xlsx-Suppl_Table_5_Repressed_mRNA-Unnamed_0
Caption: 1,313, which is 19% of all protein species in naïve T cells (Fig. 1c, **Supplementary Table 1**)

Genes (94): PPIA, GAPDH, ALDOA, TES, ELMO1, PSMA7, SARAF, GRB2, RPS14, CCT3, SFPQ, TPI1, RPL24, PSMA6, OLA1, CFL1, ARPC2, CAND1, LCP1, APRT, WDR1, NAA50, RPS19, STIP1, ARHGDIB, MIF, PDCD4, COPA, YWHAZ, ENO1, PEBP1, ANXA7, LDHA, SERPINB9, GNAI2, HNRNPA2B1, ZYX, EFHD2, MYL12A, RPL8, PSME2, PUF60, RPS3, TPM3, PAFAH1B2, PRKAR1A, UBQLN2, NUDT5, OTUB1, YWHAE, SPTAN1, RPS24, PARP4, RPS17, BUB3, TLN1, RAB10, SRP9, BIN2, PGK1, RPLP0, RPS11, DDX6, JPT1, NAP1L1, PSMA2, GALM, CORO7-PAM16, PSMA5, ATP1A1, HNRNPA0, RPS6, MVP, SUMO2, RPL23A, RPL21, PFN1, RPS25, SRI, YWHAB, ANXA5, CAB39, SEC24C, ARPC3, RUNX3, PTBP1, PSME1, PGAM1, HNRNPA3, RPS2, RANBP1, MTPN, RPL11, LTA4H
Column: EMS117975-supplement-Supplemental_Tables.xlsx-Suppl_Table_6_Turnover_N_M-Gene
Caption: 1,313, which is 19% of all protein species in naïve T cells (Fig. 1c, **Supplementary Table 1**)

Paper: PMC7610365
